Source: Rummagene, which extracts columns of genes from supplementary tables. Genes are given as human symbols even where the study used another organism, and not in the table's order.

Genes (869): HNRNPH1, ALYREF, RPS3, CCT6A, RPL13A, EWSR1, ABHD14B, RACK1, CCT2, ATIC, CTSC, FLNC, HNRNPD, YWHAB, ILF3, MATR3, BAG2, GIPC1, YWHAZ, GLOD4, AKAP12, NDUFA8, IRF2BPL, PABPC1, PRPF40A, CPNE1, TCP1, GATAD2B, LONP1, CNBP, ATP1A2, RBM33, HNRNPA2B1, HNRNPK, CIAO2B, RPL24, SYAP1, CHTOP, SPART, SEC16A, SNRPA, TXNDC12, SERBP1, SF3B3, DBNL, RPS23, RPS20, PFAS, EIF2S2, ELAVL1, MYL6, UCHL1, KHDRBS1, SPEN, TFG, RPL8, ATP5F1B, RARS1, FUBP3, PRRC2A, ARID1A, NCOR2, SF3B1, EIF4A1, HMGB2, MCM7, PSMD14, PPA1, LMNB2, FOXK2, IMPDH2, CNOT12, RPL23A, PCNA, RCC2, CPSF7, HSPA5, ATXN2L, FKBP1A, IRS4, CHD3, ASF1B, CAPRIN1, RBM15, SMARCC2, EIF5A, TRIP6, POU2F1, VARS1, ESD, RPL30, MAD1L1, GRPEL1, ADRM1, ZYX, NUSAP1, UQCRC1, CLTC, DACH2, THOC3, FOXC1, RBM10, ALDH9A1, RPS5, ACADSB, CCAR2, TUBB, NUCB1, MCM5, CRKL, UBAP2L, FHL1, PC, FUBP1, GLRX3, PAF1, TBL1X, PABPC4, ATP6V1A, PDCD6IP, RCN2, VDAC2, ZC3H11A, PABPN1, PRKDC, LGMN, CEP170, SGTA, PTBP1, EEF1D, RPL7, AK4, DRAP1, SF3A3, SSB, HTRA2, RPL15, ZNF703, CKB, SCRIB, PGAM1, PCBP1, AKR7A2, HDLBP, CLTA, TES, PFN1, TOX4, KATNAL2, PPIA, ANP32B, ALDH18A1, YWHAG, TMOD3, RANGAP1, HSPA4, NCOR1, H1-10, HSPH1, SPTBN1, TLE3, VTA1, PSMC1, GRHPR, RPL18A, LARP4, MAP4, FKBP3, TLN1, PGRMC1, PDCD5, TUBA1B, NPM1, ATXN2, RPS26, NUTF2, BANF1, GNB4, XRCC6, MAT2B, GOLGA3, MARCKS, AASDHPPT, YWHAQ, RPS27A, CPVL, FIP1L1, CANX, SSU72, AIP, EIF3CL, RPRD1A, PGLS, USP5, CLHC1, ECI2, DIABLO, TCF7, HSPA8, BRD4, HNRNPR, MCM6, TUBB4B, RPLP1, ALB, GPATCH8, CPOX, GTF2I, SPC24, MORC3, TXLNA, PSIP1, GIGYF2, SART1, RPL6, DNAJC8, ANXA5, PLIN2, RANBP3, BCLAF1, SNW1, RPL31, RPL37A, STMN1, PLS3, FOXP1, BRD8, EPS15L1, ZNF503, MYH9, HPRT1, GAA, AGFG1, CREB1, LMNB1, ANP32A, COA7, SIN3A, RANBP9, RNF20, WDR77, YLPM1, UBQLN4, LDHA, PRRC2C, HNRNPM, IDH3A, UCHL5, NSFL1C, POLR1C, CAND1, AHNAK2, MED4, CDC37, PACSIN2, ATF2, LMNA, CCT4, HSPD1, CCT3, GSTP1, FLYWCH2, RANBP1, CCS, CPSF6, DKC1, RPS10, RTN3, HOXA5, DDB1, RPL5, PSPC1, RPL36, H2AZ2, BCAS2, RPL23, KIF5B, HYOU1, ACTB, RPL12, SF3B4, MIF, CCT6B, RPL18, CAD, RPL36A, PHF6, SRRT, EPB41L2, ACTA1, H2BC21, ECHS1, CLIC1, TERF2IP, MCM2, KDM3B, SNX3, RPL10A, BAG3, THRAP3, U2AF2, FKBP10, ALDOA, ZNF687, FASN, IARS1, PSMA6, PSPH, CCT8, STRAP, CTBP2, PRDX2, H2AC25, RPL21, RPS17, PSMD13, PA2G4, ILKAP, C1orf35, TTC1, MAT2A, CNN3, RPL34, FOXP4, EIF4A3, FOXK1, TIMM8A, DAZAP1, SFXN1, CAP1, DLD, MDC1, GPHN, FUS, RPL26, CSDE1, SMC1A, RPS14, PCCA, RPS2, PCF11, VIM, SRSF6, LDHB, FOXJ3, BTF3, RPS4X, CCT7, SCD, SERPINH1, DYNC1H1, RAD23B, TFAP4, CSTB, HSP90AA1, RPE, AHSG, AK2, QSER1, NPM3, BICRA, PTPRF, TARDBP, HSPA9, EEF1G, TPM3, MTPN, PLOD2, NONO, HDDC3, RPL27, RBM17, PBX1, NUCB2, UBA1, AAMP, RPL3, RCN1, PCBP2, HS1BP3, LACTB2, SRM, MIER1, SRSF2, THOC7, ABCE1, TRA2B, GTF2F2, RPSA, MKI67, TKT, NTPCR, CD2BP2, RPLP0, PDIA6, AIFM1, VCP, ACTN4, RBM3, ACACA, SARNP, UBE2D3, CKAP4, TXNDC5, TXLNG, NAP1L1, AARS1, SNRNP200, BPNT1, MCCC1, PIN4, HMGB1, NSUN2, LUC7L2, RBM26, RPL13, WDR1, SET, RPS15A, VDAC1, RBM25, SLC25A5, EDF1, RPL28, HTATSF1, GRB2, SUMO2, HNRNPC, PRDX3, RPS13, PRDX4, DCTPP1, SRRM1, EIF5, ZPR1, KTN1, GPKOW, MCM3, LOC102724023, PSMD4, MRPL11, RABEP1, PSAT1, PDHB, HNRNPH3, HDGFL2, GSTO1, YBX1, UBE2M, SNRPC, TCOF1, RPL4, NME2, EEF2, SNRPG, XRCC5, UBQLN2, HNRNPA1, GCC2, DTYMK, CTSB, PML, NUP153, PRPF19, NCAPH, EEF1A1, IGF2BP1, TRIM33, NASP, SNRNP70, NIPBL, FAM50A, PTK7, RPL29, ST13, EXOSC1, PGM3, TP53BP1, NAP1L4, GORASP2, MED1, MCM4, PMPCB, DEK, NUDT5, ZNF326, ZHX3, ZC3H18, TMPO, FH, RRBP1, PEAK1, XPO1, DDT, PSMA5, KPNA2, CS, DNAJB1, CENPF, TPM1, STIP1, GABPB1, GANAB, PPP1R7, ZNF207, CYP51A1, RBM8A, SRSF11, H2BC18, FSCN1, SF3B2, DNAJC7, P4HB, RBM39, CTTN, RCC1, MAPRE1, C1QBP, RAN, CNPY2, DSP, IMMT, DHX9, PTGES3, ADSL, TXNDC17, RPL27A, GMNN, HNRNPH2, FLNB, ADAR, PSMD2, SYNCRIP, SF3A1, PBK, PRKAR2A, PCMT1, MDH2, DBN1, RBBP6, SF1, RNH1, ITGA5, PRPS1, UBE2C, DPYSL2, ALDH1B1, HMGCS1, IRGQ, TRIM28, ALDH1A2, H2AC20, CDK1, AHNAK, RPS25, ACOT13, DDX39B, RNF40, ZRANB2, MPST, TPM2, TTLL12, MTHFD2, EIF4H, INIP, SEC31A, NUMA1, TPT1, BLVRB, RTRAF, DNAJA1, AHCY, CAPNS1, RPA3, ACBD3, SRRM2, ARHGDIA, PPA2, CSE1L, CREG1, SAFB, CACYBP, ACTN1, NCOA6, MYDGF, BRD2, ANLN, PHGDH, CA2, RPL35, TPR, RHOA, EIF1AX, NUP50, PRPF8, IRF2BP2, HMGB3, TMF1, SH3GL1, SERPINE2, UCHL3, HMOX2, RPS12, DARS1, PSMC4, ZC3H4, TACO1, RPL19, RBM12, ENAH, CELF1, OCIAD1, NUCKS1, LSM4, DFFA, HCFC1, PDIA3, HMBS, EIF3G, PRDX6, CTBP1, SAP130, WDR33, TRUB1, MRE11, SEC13, PGK1, UBAP2, COPS4, U2AF1, PHAX, GAPDH, MYCBP, PDIA4, GOLGB1, GOPC, ALDH2, PDLIM5, KRAS, SUMO1, TBCB, SEPTIN11, PALLD, HNRNPA3, RPS3A, TCERG1, DDX17, PPIF, NUDC, HSP90B1, TCF20, GMPS, CCT5, ERP44, SNRPD3, PGAM5, HINT1, SEPTIN9, ERO1A, PNN, WBP11, MBD3, AMOT, ENO1, DSTN, SNU13, TIPRL, SHMT2, QRICH1, PAICS, BICD2, ANKRD17, FLNA, SPTAN1, ARL3, GOLGA2, AFDN, ACIN1, TAF15, RBM4, PPP2R1A, LUC7L3, MTHFD1, CHERP, NME1, RPL22, EIF3I, ZFR, NCOA2, CHCHD3, EPRS1, ZC3H13, PPIH, ZC3HAV1, TUFM, PSMB6, KLC1, TIMCC, TBCE, LRPAP1, PAK2, TCEA1, RPS19, SF3A2, RPL14, DHFR, RPL17, ELL, SLC16A11, HSP90AB1, CFL1, RPS6, BAG6, RMDN1, SRI, BOD1L1, YWHAE, CALU, GART, OAT, PSMD1, ELOB, CHD8, PEBP1, BSG, RPL39, COX5A, MTA2, EPS15, TACC3, TFAM, SCAF11, SLC4A1AP, DDX1, KHSRP, TXN, DCTN2, CDC5L, LSM8, GALK1, EEA1, PSMD9, PRPF4, RPRD1B, RBM27, TSSC4, LAMTOR1, HNRNPAB, SCRN2, ARF3, RPL7A, SDF4, DNAJA2, HDGF, EZR, SNX2, DYNC1LI1, RPS18, RAB10, CYCS, HNRNPA0, YARS1, RBBP7, RPS8, CIAPIN1, RPL10, ZHX2, TAGLN2, DDX19A, ETFA, ACLY, PKM, QKI, EIF6, ARID1B, G3BP2, PRDX1, HSPA1B, HNRNPU, PRKCSH, PAFAH1B3, CALR, PDE12, PTPN11, SBDS, PSMC3, PUF60, CLNS1A, LRRFIP1, ACAT1, EMC8, CORO1C, CHCHD2, SFPQ, UBXN7, RSF1, SRSF7, JPT2, SNRPB, RPRD2, UBE2NL, SUCLG1, PSMD10, SFSWAP, AKR1B1, RPS24, PDLIM1, FKBP4, SMARCC1, HNRNPDL, PPM1G, RPL32, TPX2, RBBP4, RPA2, STUB1, PARK7, MEIS2, MARS1, CCDC6, AHSA1, DUT, SRSF3, TRAP1, SUGT1, CRTC1, PARP1, VCL, FDX1, TPI1, PAFAH1B2, LIMD1, TPP1, CHMP4B, GSPT1, ACO2, ACTBL2, SLC3A2, UBA2, SUPT5H, NDRG1, KPNB1, PSMA1, HNRNPF, EIF4E, AIMP1, SMARCE1, REXO2, SEPTIN2, GLO1, DYNLL1, BCOR, RBMX, PSMA3, HNRNPL, CHORDC1, SSBP1, NUCLEOLIN, PSMA4, PSMB7, PLIN3, S100A11, RUVBL1, TP53, CSTF2, UBE2T, RPS16, TIAL1, TBCA
Column: 41467_2022_32689_MOESM6_ESM.xlsx-BRD4_5min-T_Gene_Symbol
Caption: 20 min were used to regulate the labeling radius (Fig. 4a and Supplementary Data **3**)  Supplementary Data 3

Genes (913): SRSF3, TP53, RBM26, GOLGA3, TPM2, RNF40, QKI, FLOT1, DDX39B, PKM, LRPAP1, ERO1A, RBBP6, IRGQ, MIER1, YWHAQ, KATNAL2, NME1, ANKRD17, WDR1, DFFA, RPL19, PCNA, RPS12, TPM3, TCF7, SMARCA4, RPL35, KTN1, EIF5A, SLC4A1AP, ETFA, WBP11, TUBB, SART1, RPS3A, ALDH2, LRRFIP1, HDGFL2, GTF2F2, TACO1, SCRN2, NCOA2, ZNF703, RPS14, SF3A2, PGM3, HNRNPH2, RBM25, TLE3, MCM3, SUGT1, SARNP, P4HB, DPF2, SOX21, PDCD5, PGAM5, CAPRIN1, TRIM28, NUCLEOLIN, UBAP2L, GART, SSB, TCEA1, UBE2NL, RPL18A, TFG, HNRNPA1, CAPZA1, HNRNPH1, PTK7, RBM10, HDDC3, DAZAP1, TRIP11, NCAPH, KHSRP, KIF5B, EIF5, FUBP1, PTGES3, ZC3HAV1, RCN2, DCPS, MATR3, CHERP, CBX1, CSTF2T, DPYSL2, RPS18, DTYMK, FKBP4, PSMD1, PFN1, HNRNPH3, RPL37A, CIAPIN1, PAICS, QRICH1, DHX9, SF3B3, GIGYF2, ZC3H13, UBE2M, SF3A1, VDAC2, REXO2, LDHB, MTPN, RTRAF, HDLBP, GRB2, TRIP6, BCOR, BCAS2, NTPCR, HNRNPL, GLOD4, GMNN, GOLGB1, ZNF687, CTTN, PGRMC1, ILKAP, MAP1B, GTF2A1, S100A11, LACTB2, CEP170, SRI, TOMM70, GOLGA2, PDE12, TIMM8A, CNOT12, TPD52L2, TRAP1, ATP5F1B, TPR, ELL, SYAP1, VTA1, CHMP4B, UBE2T, NUP98, RBBP7, ALYREF, PDIA3, RING1, RAB10, ASF1B, RPS20, CCT8, RPL7, H2AC20, HSP90B1, ZC3H4, RPS15A, KRAS, MAP4, NUDC, FOXC1, TBL1X, SF3A3, RCC1, PRKDC, CHD8, MCM6, BAG6, RCC2, NPM3, IGF2BP1, PABPC1, PPA2, SEC13, MARCKS, RPL23A, PACSIN2, ALDH1A2, EZR, HTRA2, YWHAG, ABI1, RPL26, RPS13, KLC1, SET, SRSF11, RANBP9, PABPN1, UBE2D3, CSTF2, RPS10, CLPB, PSPH, SF3B6, BCL7C, DBN1, CCDC6, HNRNPR, EIF3CL, RPL29, NUSAP1, PRRC2C, HNRNPA3, GMPS, CORO1C, RBMX, DNAJC8, IRF2BP2, AIFM1, DARS1, CPNE1, RPL4, PSMB6, CELF1, HNRNPAB, NUCB2, PCCA, SNW1, AASDHPPT, CCT4, BICRA, RPRD1A, LSM3, RABEP1, GRHPR, PDIA4, GPKOW, BRD8, TPM1, HNRNPA2B1, RPL36A, INIP, AAMP, ATF2, PSMD9, CPSF6, CALR, TKT, BOD1L1, MED1, DSP, SNRPB, CACYBP, SUCLG1, RPL13A, HDGF, MAT2B, DIABLO, IRF2BPL, PCBP2, SEPTIN2, METTL3, CREG1, LMNB2, CTSB, LDHA, TXLNA, SNU13, RANGAP1, PHGDH, SCAF11, HSPA8, SPC24, POU2F1, PRDX4, MTA2, ARID1B, DYNC1LI1, SEPTIN9, C1orf35, PRPF40A, HSPA4, LSM4, DKC1, RPS26, STIP1, MCM2, SBDS, SAP130, ARL3, NUCKS1, RBM15, SGTA, ALDH18A1, H2BC21, MKI67, TPI1, TAGLN2, TMOD3, RPL18, MYG1, PDCD6IP, UBA1, TAB2, PSIP1, ZC3H18, FLNB, PSMD2, RPS16, IDH3A, COX5A, STMN1, LUC7L3, GSPT1, RBM4, DNAJA2, SPTAN1, ITGA5, TXLNG, AMOT, MEIS2, ACACA, DRAP1, NDUFA8, MYCBP, TUFM, STRAP, PHAX, HSPD1, TMF1, ZYX, MDC1, MRE11, RSF1, RPL34, WDR77, PSMA3, SLC16A11, DNAJA1, PUF60, SUMO2, ACBD3, ADRM1, NPM1, RPA2, FIP1L1, YBX1, PHF6, SPART, RPL5, EIF4G1, EWSR1, MYDGF, PRKAR2A, SCRIB, CHCHD3, RPL14, ACTB, EPS15L1, PGAM1, TTLL12, SRRT, IMMT, JPT2, PSMC3, UCHL1, PRPF8, TAF4, EXOSC8, PAF1, RPL7A, KMT2D, HMOX2, FAM50A, RBBP4, RBM33, PA2G4, AK4, HSP90AA1, NUTF2, ALDOC, FOXK1, SFSWAP, TLE4, IRS4, QSER1, G3BP2, SDF4, RPRD1B, EPB41L2, PRDX2, TXNDC5, HINT1, RPL24, RPL22, ATIC, TPP1, AFDN, TOX4, EEA1, ABCE1, EIF2S2, GTF2E1, POLD2, RPSA, YWHAB, GRPEL1, RPL28, THRAP3, CHORDC1, MPST, LIMD1, HNRNPD, RANBP3, MTHFD2, TACC3, NSFL1C, CYCS, KDM3B, CKB, GORASP2, BRD2, TPX2, OAT, PLXNB2, ZHX3, HYOU1, H2BC18, HGS, TARDBP, PNN, RPRD2, GSTP1, IMPDH2, ABHD14B, GAA, PGLS, RPLP0, TFAM, ELOB, DHFR, CENPF, RPS17, TBCA, ALDH1B1, PRDX6, CRKL, EIF4B, EEF1G, CTSC, SRSF7, SF1, FSCN1, HSPH1, BPNT1, NDRG1, PLIN3, CLHC1, TRIM33, PARK7, NCOR2, DSTN, TBCB, FLYWCH2, SEPHS1, SERPINH1, PSMD14, HS1BP3, SEPTIN11, CREB1, RPA3, NAP1L4, SRSF2, PCBP1, VCP, ACLY, BICD2, SRSF6, RPL23, TRA2B, ENO1, BAG2, DNAJB1, PLOD2, SF3B4, HNRNPA0, HSPA1B, RPS2, DBNL, ADAR, PGK1, RPL30, FOXP1, HSPA5, NIPBL, FOXJ3, AHCY, TCERG1, TES, RPS5, YLPM1, SLC25A5, VDAC1, LGMN, EIF4A3, AHNAK2, TIAL1, FH, EIF1AX, IARS1, RPS6, HPRT1, EIF3I, CD2BP2, RPL10A, MAD1L1, RPL27A, SSU72, GLRX3, PBK, PRPF19, DEK, GAPDH, GANAB, PFAS, NAP1L1, PAK2, ARID1A, STUB1, PPA1, FUS, GPATCH8, USP5, CSTB, SMARCE1, CYP51A1, CAPNS1, PC, THOC3, PEAK1, PSMD4, RPL27, GIPC1, NCOR1, PSMC1, CCT3, RPS23, CPOX, PSPC1, RPL8, FHL1, WDR33, PCF11, ANLN, TFAP4, HMGB1, PSMB7, FKBP3, SNRNP200, KPNA2, CLNS1A, PSMB2, PRPS1, XPO1, HDGFL3, PPM1G, NUMA1, BCLAF1, U2AF1, TCF20, MAT2A, FLNA, TAF15, EPRS1, SRRM2, OLA1, PARP1, CCT2, DACH2, KPNB1, PPIH, CPVL, SUMO1, BLVRB, SYNCRIP, TUBA1B, RBM17, CA2, UBQLN4, PTPRF, EIF6, CCT6A, ACTBL2, DUT, RPLP1, MCM5, RNH1, RPS19, UCHL5, ZNF326, RUVBL1, GTF2I, BAG3, PEBP1, TIMCC, ACO2, NSUN2, BSG, SMARCC1, THOC7, ZNF318, SRRM1, CSE1L, RPL6, LAMTOR1, GCC2, SIN3A, GSTO1, RBM6, RPL39, SHMT2, HNRNPDL, H1-10, RACK1, HNRNPC, AKAP12, NME2, ACTN4, SNRPA1, UBQLN2, ZRANB2, ZNF608, TLN1, MPI, DNAJC7, AKR1B1, KMT2A, ESD, GOPC, VCL, PDIA6, CCT7, RARS1, LMNA, ACIN1, HCFC1, EEF1A1, PAFAH1B3, COA7, SH3GL1, CALU, COPS4, TXN, DCTPP1, RCN1, DLD, HMGB2, PRPF4, ECHS1, PLS3, EEF2, ST13, ERC1, HMGCS1, GNB4, AHSG, RBM8A, UPF3B, TP53BP1, SSBP1, UBA2, AK2, TSSC4, YWHAE, IKBIP, LSM8, EIF4A1, ADSL, RPS25, EIF4H, PCMT1, MAPRE1, CCAR2, TIPRL, MYL6, SNRPC, OCIAD1, DDB1, RPS24, PTBP1, PIN4, RPL32, DYNLL1, C1QBP, CCT5, SF3B1, RPL21, MIF, NUP50, DCTN2, LUC7L2, RPS8, RTN3, ANP32B, CLTC, SF3B2, KHDRBS1, PDLIM5, MAX, SMARCC2, MYH9, CDC5L, PSMA6, RAVER1, ARHGDIA, PDHB, SNRNP70, HCCS, TXNDC17, CAP1, AKR7A2, RPL36, RPS4X, CNPY2, HMGB3, ACOT13, RBM12, ZFR, HNRNPM, EXOSC1, HNRNPU, VIM, SNX2, TERF2IP, EDF1, ZC3H11A, CHTOP, ALDH9A1, RPS27A, ERP44, CAD, EMSY, ALDOA, SNRPD3, SCD, NUP153, SFXN1, SF3B5, NUCB1, RPL3, CANX, PSMA5, ALB, LMNB1, FKBP10, UCHL3, MCM4, CSDE1, CPSF7, FOXP4, FOXK2, GTF2F1, NUDT5, PPP2R1A, PABPC4, LONP1, AARS1, AGFG1, ZNF503, PPIF, TCP1, LOC102724023, HMBS, ENAH, MED4, PML, CAND1, CS, MBD3, CLTA, SNRPG, PRKCSH, PRDX3, UBE2C, EEF1D, DLG1, GLO1, RAD23B, LARP4, GALK1, LAMC1, SEC16A, PSAT1, PSMC4, AIP, MRPL11, FUBP3, CDC37, DDX1, TMPO, UQCRC1, SERPINE2, YWHAZ, MCCC1, RBM39, DDX17, PPIA, CNBP, H2AC25, TTC1, GATAD2B, ATP6V1A, SERBP1, CLIC1, PPP1R2B, ACTN1, RANBP1, SAFB, ILF3, PSMA4, CHD3, ZNF207, SRM, PSMA1, TPT1, CNN3, ARF3, CCT6B, CTBP1, SEC31A, RPL17, PALLD, HSP90AB1, PRDX1, H2AZ2, PMPCB, CKAP4, POLR1C, HTATSF1, ATXN2L, RPL10, UBXN7, CIAO2B, BRD4, EMC8, PRRC2A, SUPT5H, XRCC6, FASN, ANXA5, MARS1, ATP1A2, ECI2, PDLIM1, TUBB4B, VARS1, SNX3, RNF20, RPE, AIMP1, FKBP1A, HADH, PSMD10, ACAT1, RPL15, CTBP2, RPL31, SRSF9, ANP32A, SNRPA, OTUB1, SPEN, TXNDC12, NRF1, SPTBN1, PSMD13, SNRPD1, U2AF2, ATXN2, HNRNPF, ACADSB, PPP1R7, HOXA5, EIF4E, TCOF1, ACTA1, HNRNPK, DDT, PAFAH1B2, RHOA, RPL13, MTHFD1, RBM3, MDH2, ELAVL1, NONO, RPL12, RRBP1, AHNAK, ZHX2, MCM7, FDX1, AHSA1, CFL1, UBAP2, RMDN1, CHCHD2, FLNC, ZPR1, XRCC5, NCOA6, RAN, HSPA9, NASP, BANF1, LIN7A, WAC, RPS3, SMC1A, SFPQ
Column: 41467_2022_32689_MOESM6_ESM.xlsx-BRD4_10min-T_Gene_Symbol
Caption: 20 min were used to regulate the labeling radius (Fig. 4a and Supplementary Data **3**)  Supplementary Data 3

Genes (923): GTF2F1, RCC1, HTATSF1, PRKDC, HSPA8, SSU72, SFSWAP, BLVRB, MCM3, ATP1A2, FLNB, SERPINH1, TUBB, INIP, ZHX3, LSM3, CAPZA1, PTPRF, CCT2, SSB, TUBA1B, ITGA5, SUMO2, PPP2R1A, PA2G4, RBM25, CNN3, ZC3H11A, TKT, SRSF9, ARID1B, KTN1, H2AC20, CHD8, RBM3, NUP50, AMOT, RPS25, PRDX1, UBXN7, PBX1, HMBS, BANF1, RPL34, ACTN1, TPM2, FLNC, AK4, PAFAH1B3, BCL7C, SEPHS1, UCHL5, DKC1, KDM3B, SRRT, CLPB, EPRS1, TIMCC, ENO1, PRDX4, LIN7A, MYL6, TRIM28, HMGB2, LDHA, AIMP1, SYAP1, MARCKS, SF3B1, RPL37A, NUP153, ZC3H18, DNAJC7, UBA1, MCM2, SMARCE1, VHL, GCC2, S100A11, MKI67, MAT2B, RPL19, RPS14, GRWD1, SPTBN1, YWHAE, TXLNA, RPL10, RBBP7, HDGF, DYNLL1, KPNB1, PCBP1, SERPINE2, TPP1, RPL18, ACACA, HINT1, NPM1, AFDN, TBL1X, ST13, ABCE1, HYOU1, GIPC1, ARF3, TPM3, ZC3H4, PABPN1, RPL39, OAT, PRPF4, HSPA4, PGLS, HNRNPK, PCBP2, CSTF2, ESD, H1-10, ACBD3, EIF4H, TLE3, H2BC21, MED4, MYH9, STMN1, ELL, UBE2D3, SEC16A, PML, PSMD9, ILKAP, UBE2I, RPL8, PACSIN2, KPNA2, LSM8, HADH, RBBP4, PFN1, RPL21, TTC1, CCT3, LGMN, DTYMK, CPSF7, GMPS, RBM33, ACOT13, MTA2, TOX4, RPS8, FKBP1A, UBQLN2, RAB10, GSTP1, SMC1A, RAN, ZNF318, RPRD1B, FIP1L1, BOD1L1, YARS1, RBMX, RPL26, MYCBP, BAG3, CCT6A, WDR77, GIGYF2, VCL, PCNA, PSMD2, RPL23A, SUPT5H, EIF4A1, BICRA, HDGFL2, PSME3IP1, RPL7, CLTA, ERC1, YWHAB, PSMD10, COX5A, CPOX, HNRNPU, RBM8A, UBA3, DLG1, ADAR, POU2F1, SIN3A, MEIS2, PSMA4, IMPDH2, NPM3, SF3B2, MTPN, PPIA, SMARCA4, BAG6, HNRNPAB, AIP, CTSC, LMNB1, NUCKS1, HDDC3, ANLN, GANAB, ZFR, SOX21, HNRNPH3, LRRFIP1, RANBP1, NUCB1, EMSY, ADSL, CTTN, PABPC4, YLPM1, BCLAF1, SRI, CHD3, TIAL1, NUCB2, HS1BP3, ADPRS, TMPO, CAP1, RPE, GOPC, PGK1, PEBP1, RPS3A, EEF1G, RPRD2, PRPS1, PRPF40A, PCCA, GAPDH, ACO2, SF3A2, CIAO2B, SF3B4, REXO2, ZNF326, UBE2NL, WDR1, AKR1B1, TMOD3, RPL29, CLIC1, SPEN, CHERP, ABHD14B, RPL36A, STRAP, PDCD6IP, BSG, HNRNPH2, ZC3HAV1, CELF1, PARP1, PC, MED1, GPKOW, PAICS, WDR26, UBA2, HSPH1, PRKCSH, SNRPG, CHCHD3, CIAPIN1, RPS23, FUBP3, SF3B6, PSMD13, CAD, RNPS1, SEPTIN11, PAFAH1B2, HMGCS1, GLOD4, TIMM8A, SBDS, RPL24, POLD2, HSPA1B, ACAT1, DIABLO, NCAPH, SCAF11, RBM26, TPR, NDUFA8, CYCS, RPS5, ERP44, CPVL, TBCB, TAGLN2, THRAP3, ZNF687, RPL22, AAMP, SNRPB, TCERG1, LONP1, SAFB, CORO1C, HNRNPA0, TCF20, BICD2, LMNA, PSMC4, PSMB6, RAI1, PUF60, MARS1, HMGB3, RPSA, ENAH, FUS, BRD8, RPL14, MAPRE1, HSP90B1, HOXA5, ACTA1, MAT2A, SF3A1, TCEA1, LSM12, TFG, PDIA4, HGS, TPX2, H2BC18, METTL3, FKBP3, SAP130, RBM12, RNF20, FASN, ANKRD17, IRS4, UCHL1, PSMD14, PSMD4, TAF4, SLC4A1AP, FOXP1, CAPRIN1, SRSF7, NSFL1C, ERO1A, SUCLG1, SNX2, PSAT1, UPF3B, NUDT5, DARS1, ACTBL2, BCOR, ALDH2, RPL17, GOLGA2, CS, IRF2BPL, PNP, CCT6B, ETFA, CALU, PKM, KMT2A, SRSF3, NUSAP1, UBE2T, CPNE1, PSPH, NUDC, CHTOP, RPL3, RPS15A, RPL27A, VPS4B, DLD, RBM39, RTRAF, EIF5A, KHDRBS1, DEK, ECHS1, EIF2S2, RPS18, HTRA2, NRF1, RAVER1, SRSF2, GART, DRAP1, CKB, RRBP1, RNF40, PPM1G, DDX39B, G3BP2, ALDOA, U2AF1, EXOSC1, C1orf35, DACH2, CREB1, DUT, NUCLEOLIN, XRCC6, ABI1, GRPEL1, ATIC, ARHGDIA, TLN1, RAD23B, SEC13, MYDGF, DBNL, SLC16A11, DCTN2, CYP51A1, DHX9, MIF, NUTF2, PMPCB, RPS6, CBX1, RCN1, AK2, HSP90AB1, TES, BCL9, LDHB, NUP98, H2AZ2, TUFM, RPL31, WDR33, PGRMC1, SF3B3, LAMTOR1, DSP, AHNAK, SSBP1, NME1, HNRNPM, SMARCC2, RPLP1, PALLD, GNB4, PAK2, PCMT1, NAP1L1, PSMA6, RBM6, RPLP0, RBM22, ANXA5, TTLL12, SETD7, SET, HCFC1, ALDH9A1, NUMA1, PIN4, CACYBP, SNX3, ALYREF, MDH2, COA7, TP53BP1, CSTB, KLC1, SF3A3, TP53, GLRX3, IDH3A, PGAM5, SERBP1, CTBP1, CNPY2, STIP1, RPS12, PSMB7, SCD, OLA1, BAG2, NCOA2, CLHC1, YWHAG, HNRNPA2B1, UBAP2, ZNF608, PABPC1, DDX17, TPI1, RPL28, CAPNS1, ARID1A, PDE12, MCM6, KMT2D, SNRPD1, MCM7, EXOSC8, CREG1, SEPTIN2, TXLNG, NCOR2, ACTN4, RPS10, HNRNPA1, WAC, GOLGA3, TIPRL, CHORDC1, SUMO1, EDF1, EIF1AX, ATXN2L, EIF4B, CFL1, CNBP, FDX1, FSCN1, SEC31A, PBK, ATP5F1B, AKR7A2, THOC7, CCT5, ASF1B, RACK1, TPM1, DNAJB1, CCT7, SNU13, NIPBL, PEAK1, RPL13, RUVBL1, ZRANB2, EEF1A1, SON, DSTN, PHF6, PRDX6, RANBP9, VARS1, RPL27, CALR, HSPA9, CHMP4B, CLNS1A, KATNAL2, SH3GL1, TPT1, DFFA, SNRNP70, DYNC1LI1, HNRNPF, AARS1, EPB41L2, RPL32, PRDX2, AHCY, SRSF11, FOXJ3, H2AC25, PRPF19, PSMC1, TLE4, SGTA, BACC1, TUBB4B, LARP4, RPL23, MAX, SNRPA, UQCRC1, CSE1L, TOMM70, PGAM1, DNAJA2, PSMA5, UBE2M, OCIAD1, TERF2IP, RPA2, RPL7A, GSPT1, ALB, HSPA5, HNRNPA3, RBM17, FOXK1, SNRPA1, BRD4, WBP11, LOC102724023, NAP1L4, VDAC2, ACIN1, HSP90AA1, RPS27A, EIF4E, EEF2, PPP1R7, PTBP1, GPATCH8, HSPD1, AHNAK2, ACTB, RCN2, ARL3, CENPF, CHCHD2, UQCRH, CANX, FOXC1, PDCD5, SFXN1, TAB2, GRHPR, DDX1, KIF5B, NTPCR, RPRD1A, SDF4, IGF2BP1, HNRNPH1, PSMD1, FH, PRKAR2A, ZHX2, PPA2, FHL1, TMF1, RPS19, RHOA, RPL12, LMNB2, PGM3, RPS17, CSTF2T, RING1, PRDX3, YBX1, HPRT1, SCRN2, GRB2, IK, HNRNPC, TRIP6, NONO, RPL10A, GLO1, TRA2B, MRPL11, ZNF703, RPL13A, ILF3, COPS4, U2AF2, USP5, UBE2C, C9orf78, SF3B5, RBM15, SRM, CRKL, PPIL1, SHMT2, MAP4, SNRPC, FLNA, PSPC1, RPS24, GTF2E1, SNRPD3, PPP1R2B, PPA1, HNRNPL, AKAP12, PDIA3, EIF6, BCAS2, RPS13, EIF3G, TXN, PSMA3, THOC3, C1QBP, GTF2F2, MPST, TXNDC12, CCDC6, JPT2, RANBP3, DDT, PSME3, PDLIM1, ATP6V1A, AIFM1, POLR1C, HDLBP, ALDH18A1, TRUB1, UBAP2L, FKBP4, TACC3, LUC7L2, DNAJA1, PCF11, SPTAN1, NME2, MIER1, IMMT, SLC3A2, EZR, RBM10, CCAR2, RPL5, MTHFD1, HNRNPD, LRPAP1, EWSR1, PHGDH, PPIF, RBM4, CCT8, NASP, LACTB2, DDB1, VDAC1, ACLY, TAF15, MORC3, ELOB, GMNN, PLIN3, PTGES3, EIF5, MRE11, CSDE1, CKAP4, SPC24, PHAX, EIF3CL, SRRM2, VIM, TRAP1, TXNDC17, PSMC3, CEP170, MYG1, RPL36, QKI, DHFR, HMGB1, ALDH1B1, IRGQ, PDLIM5, BPNT1, SNW1, YWHAZ, LUC7L3, DNAJC8, DAZAP1, XPO1, MCM4, SLC25A5, DBN1, FLYWCH2, ZYX, SCRIB, PFAS, GATAD2B, BRD2, HDGFL3, QRICH1, PARK7, SYNCRIP, PRPF8, FOXK2, SNRNP200, GTF2A1, PSMB2, PHC3, ZNF503, PDHB, SFPQ, EEF1D, RPL6, AASDHPPT, MCCC1, RNH1, ALDH1A2, TPD52L2, CDC37, AHSA1, IRF2BP2, NDRG1, P4HB, TCP1, EEA1, UBQLN4, HNRNPDL, MTHFD2, CNOT12, NSUN2, CCT4, ANP32B, ZC3H13, DPYSL2, NCOR1, CTBP2, UCHL3, GTF2I, TCF7, VCP, SRSF6, OTUB1, PLOD2, KHSRP, RCC2, TCF12, ATF2, GINS4, RBBP6, XRCC5, TFAM, TACO1, TCOF1, MPI, SF1, RPS4X, GSTO1, GABPB1, GALK1, QSER1, RPS26, PSIP1, ZNF706, ZPR1, GOLGB1, PRRC2A, PLIN2, PLS3, STUB1, RPS3, TFAP4, ADRM1, TRIM33, LIMD1, SUGT1, RPL35, SRRM1, RPS2, PTPN11, CDC5L, HNRNPR, TBCE, PAF1, SEPTIN9, RPS20, MAD1L1, CTSB, SPART, PNN, TXNDC5, PTK7, ELAVL1, RPL18A, NCOA6, PRRC2C, ANP32A, PDIA6, TSSC4, CD2BP2, DCPS, RARS1, RPL4, DCTPP1, SMARCC1, EMC8, GORASP2, PSMA1, MATR3, EIF3I, CLTC, RPA3, ZNF207, PPIH, FKBP10, FAM50A, TRIP11, BCCIP, SART1, RPS16, FOXP4, CA2, CPSF6, RSF1, LSM4, PHC1, ALDOC, TARDBP, CAST, SARNP, FUBP1, YWHAQ, RPL15, MDC1
Column: 41467_2022_32689_MOESM6_ESM.xlsx-BRD4_20min-T_Gene_Symbol
Caption: 20 min were used to regulate the labeling radius (Fig. 4a and Supplementary Data **3**)  Supplementary Data 3

Genes (941): PGK1, NLRP3, TIMM8A, HSP90AB1, UBA52, GLOD4, GRSF1, ETHE1, CPOX, ECH1, KRT17, RBM4B, AHCY, ACBD3, NDUFB10, ERLIN1, VPS37A, DEK, GORASP2, PLIN3, L2HGDH, METAP1D, PSMD14, DSTN, CNN3, PDLIM1, TFAM, MRPL47, SLC25A13, DECR1, AKR1B1, EIF3B, DDX39B, RPL8, ERAL1, UCHL1, RPL23A, MRPS22, MRPL1, PSMD9, PDP2, NDUFA10, RAC3, CCT7, SERBP1, ST13, PSMD4, DAP3, TTC19, RAD18, FUS, HSPD1, EIF4B, CARS2, MAP4, G6PD, ACLY, MMUT, ACOT9, TPR, GLRX3, CTPS1, VIM, LACTB2, PCCB, FECH, VTA1, CYP51A1, DARS1, OXCT1, CCDC51, CAND1, MIPEP, LRPPRC, NUCB1, PRMT1, EARS2, SRI, TOMM70, SLC16A11, ALKBH7, DHTKD1, RBM39, LAMTOR3, MRPL49, HADHB, RPL13, RPL15, PGAM5, ACADSB, PYGL, PTGES2, NAA10, ANXA5, SLC25A1, MRM3, LMNA, RPA2, PDHX, NASP, LMNB2, MTERF3, COX5A, MYL6, PSPH, AFG3L2, HNRNPL, MRPS9, CDKN2A, SERPINH1, NME2, SNRPE, MMADHC, HNRNPA3, KRT2, HSP90AA1, SF1, LAMTOR1, KIF5B, PSMA3, MRPS10, BPHL, NDUFAF1, SLC25A10, HAS1, NUBPL, RDH13, DNM1L, DNAJC7, ABHD11, PDK1, EPRS1, CCT4, ACACA, RPS16, TCP1, EPB41L2, YARS2, CCT5, PSMD1, RCN2, CCT8, H2BC18, MRPL13, EEF1A1, UQCRFS1, ERO1A, CAPRIN1, PRPF40A, ILF2, GARS1, NUDC, LAP3, SUMO4, UQCRC2, SRCIN1, KRT5, ACO2, NAP1L4, MCCC1, HK2, PPOX, NDUFAF2, CHCHD2, MRPL10, NLN, TARS1, COQ6, SET, COQ7, STOML2, PTGES3, ATP5IF1, BAG6, ABCC4, FAHD1, RPS14, DIABLO, ABCB7, BOLA3, LARS2, HINT2, MTHFD2, HSPA5, EIF4A3, PTPRF, TRMT10C, RPS15A, KRT14, NT5DC2, MRPL46, CORO1C, ACTBL2, VBP1, MRPL30, RPL37A, SPTAN1, IGF2BP1, PCBP1, RPL7A, NUDT9, CBR3, IDH3A, GCDH, NIPSNAP3A, ACTN1, EIF3G, GTPBP10, RPS8, SDHAF2, SEC31A, MGME1, PABPC4, IBA57, TAGLN2, TALDO1, CHCHD3, BCKDHB, UPF1, HBE1, MDH1, MSRB2, MTIF2, YWHAE, CLTC, FLAD1, PAM16, RAB11A, KHDRBS1, RPS25, KPNB1, COQ9, GLB1, MRPL23, COPS4, DNAJA1, DBN1, P4HB, TIMM23, ARG2, CYB5R3, LETM1, ISCU, SAR1A, SHMT2, U2AF2, SNRPB, AK4, ATP5F1B, CCT3, NOCT, OCIAD1, RPS3A, RPL30, ANP32A, POLDIP2, HK1, DDX3X, VDAC1, MRPL42, CTTN, SLC25A4, PMPCB, EEF1B2, WASF1, UBQLN1, ENAH, DNAJC19, HSPA1B, IARS1, TIMM10, CAPNS1, RPL10, RPL4, MRPS34, YWHAZ, CKAP4, TXLNA, ASNS, PDCD6IP, PTCD3, PLOD2, OAT, PRPS1, NDUFAF4, QTRT2, PPIF, CYC1, LUC7L2, MSN, TXNDC5, ARL2, PEAK1, SLC3A2, PSMD13, FUBP1, IDH2, HMGB1, TTLL12, PITRM1, LMAN1, EZR, CA2, SLC25A24, DNLZ, MRPS18C, ADPRS, NUDT19, CRYZ, H1-3, HSPA8, KARS1, TRNT1, SARS2, PC, TIMM9, MMAB, ETFB, MRPL22, IRS4, AK3, RPL27A, PSMD2, RPS2, GPT2, LYRM7, RPL32, PYCR1, UQCC2, MRPL39, RCN1, IKBIP, STRAP, MRPL2, CKB, MTG1, DLST, NAP1L1, ACSF3, SF3A2, PSMC6, CYCS, SUPV3L1, TPI1, GPI, SFPQ, MRPL24, HSPH1, HPRT1, HNRNPM, TUBB, RAD23B, MARCKS, GSTP1, GSTK1, RUVBL1, ALDOC, MRPL3, RAN, HINT1, TPM3, CRKL, SLC25A23, GLA, CSDE1, PDK2, BLVRB, ATP1A1, CCT2, HNRNPK, TIMM44, NDUFAB1, GATC, BPNT1, TLN1, NFU1, ISOC2, SEC16A, SUCLG2, LRPAP1, STUB1, DBX2, SPTBN1, PPA1, MRPS23, KTN1, GANAB, MRRF, RTCB, TXN2, AKR7A2, H2BC21, YWHAB, FAHD2A, RPS27L, NDUFS6, HNRNPDL, GTPBP3, NIPSNAP2, DHX30, ATP5F1C, ACTN4, SLIRP, MAT2A, VWA8, SFXN1, CNPY2, UBA2, HNRNPU, PGAM1, FKBP8, MIF, MAIP1, KIAA1217, PAFAH1B2, MRPL19, MRPL38, WDR1, NDUFV2, MTPN, CCDC90B, PEBP1, ATIC, DLD, QRSL1, DUT, ALB, IVD, NADK2, TMEM240, RPS24, IDH3G, RPS12, MYH9, ALDOA, PCNA, ABHD14B, PDIA6, TXNDC12, PMPCA, PCMT1, DCD, PRDX2, PPIB, NNT, BCAT2, RBM3, HYOU1, TACO1, CANX, MPST, CPVL, RPL18, TXNDC17, KRT1, UQCRH, IQGAP1, CNBP, ALDH5A1, RPL7, NUP98, ABHD10, HSCB, EIF5A, RPL35A, RPN1, SCO1, HADH, ATAD1, MRPS18B, KHSRP, COA4, SRP14, G3BP1, GPD2, EEF1G, LTA4H, REXO2, TES, ALDH9A1, CAD, PRDX4, SOD2, TUBA1B, DFFA, DRAP1, HMGB2, CR1L, HNRNPF, PLS3, SRSF3, OXSM, IDI1, NUTF2, ARMC1, PPA2, VDAC2, KRT9, HNRNPC, TIMMDC1, TPM4, NDUFA5, NUCB2, RUVBL2, PDIA3, MRPS31, MRPS5, PSMB6, RHOA, GNB2, TUBAL3, OGDH, DLAT, EIF5, IARS2, CISD1, RPLP0, VDAC3, TRMU, LASP1, PDK3, RPL36AL, RPL34, SF3B4, HIBADH, MPC2, DHODH, PKM, RPL21, FASTKD4, FKBP10, TXN, PREPL, NME1, XPNPEP3, RPS20, TKT, NPM1, PDIA4, PCBP2, HNRNPH1, GRPEL1, EEF2, ALDH6A1, RPL28, FPGS, ETFA, ZYX, CCT6B, GCSH, TXNRD2, NDUFB3, BCKDHA, PGRMC1, NME4, NIPSNAP1, HNRNPA1, PFN1, PRKCSH, BSG, ALDH1A2, UQCRC1, ME2, PFAS, EEF1D, ALDH18A1, ALDH1B1, ACAT1, PRDX6, COQ8A, MTRF1L, ARF4, ACTB, FKBP4, RPSA, HNRNPD, PDP1, CPNE1, COX5B, COX19, OPA1, ATP6V1A, TIMM10B, ACSS1, SNRPC, SF3B3, FLNA, TMPO, HSD17B4, GCAT, RRBP1, PRCP, YWHAG, GOLGA3, PARP1, DBT, ACOT13, GMPS, MRPL17, TIMCC, AARS2, ECI1, AASS, RPS4X, TMOD3, TRIM28, DDX1, BLTP2, BRCC3, DDX5, PTBP1, ECHS1, PRDX1, RNH1, RPL26, DHFR, VAT1, RAB5C, AGK, SLC25A3, AARS1, FLNC, ARL3, ATP5PB, FAM162A, AKAP12, USP34, EIF3I, FASN, COQ5, LGMN, PPP2CB, LONP1, TRMT61B, SND1, DYNC1I2, RPL24, VCL, RAP1B, LDHB, NDUFB6, ACAD9, FDXR, ACADM, RPL17, MRPL53, RPS23, CFAP74, PSMA6, PPIA, HTRA2, NUCLEOLIN, RDH12, IMPDH2, CAPZA1, COXFA4, PDHB, TXLNG, COX4I1, ACADS, COX6C, GUK1, PHGDH, PSMA1, EIF3CL, DHX9, UBA1, CALR, GSR, SUCLG1, TSFM, SMG6, RARS1, SDHA, ATP5F1A, GFER, PDPR, SEPTIN11, RCC1L, MCCC2, DCXR, HSD17B10, CYB5B, MRPL37, RPS11, CYB5R1, PRPF8, FASTKD2, ALDH4A1, RAB10, C1QBP, TOMM22, CTSB, UBAP2L, MECR, TPP1, H2AZ2, MT-ATP6, TUBB4B, MACROD1, RPS29, HSPA4, RMDN1, PAICS, GRIA3, NDUFV3, RPL31, FHIT, ILF3, VCP, TIMM8B, RASA3, AK2, TRAP1, ABCE1, LYPLA1, DYNLL2, PDSS1, TPT1, MRPL44, NDUFA13, ATG3, UQCR10, CSTF2, GLO1, ELAC2, RPS6, NDUFS1, PABPC1, MRPL4, RANBP1, RPL19, PSAT1, GADD45GIP1, FLNB, MTHFD1, SDF2L1, YWHAQ, MRPL43, PCCA, TOMM40, NDUFAF3, MDH2, UBE2C, PRKAR2A, CALU, ENO1, MRPL21, UBE2NL, HCFC1, DMAC2L, MRPS16, ECI2, RPL18A, TUFM, LMNB1, RPL12, CS, CMC2, PRDX3, SF3A3, KRT10, RPS5, RPS18, SLC25A6, ELAVL1, CACYBP, MRPS11, HSDL2, MRPS27, FDX1, MAVS, MRPL14, PDLIM5, RPS19, GAPDH, HIBCH, CHCHD4, AIFM1, TRUB1, GOT2, ALDH2, TST, AHNAK, EIF4A1, CLPB, GLS, GART, MRPL20, NSUN4, GLRX5, MRPL9, CSTB, ARF3, RRM1, GLUD1, WARS2, RPS13, EIF2S1, HNRNPH3, RANGAP1, MRPS6, ACP6, ATP5F1D, MALSU1, HSP90B1, NOA1, NOMO2, PTPN11, SSBP1, MRPL48, TARS2, FH, EWSR1, YARS1, UBE2D3, RACK1, MRPS28, AHSG, NDUFS3, TARDBP, RPS26, ERP44, IDH3B, ATPAF2, SNRNP200, HSPA4L, LAMA2, LDHA, SPRYD4, PDHA1, HADHA, RAB2B, PAFAH1B3, SLC25A5, CLPX, PYCR2, BCLAF1, SGTA, EPS15L1, EMC8, NDUFA8, DTYMK, NTPCR, PACSIN2, GLDC, IMMT, PPP1R12B, CFL1, RBM8A, FHL1, GOLGA2, HSPA9, RPS3, PCK2, RPL6, RPL36, PDCD5, LARP4, ACOT1, PHB2, KRT6A, MCM5, SSB, SIRT5, ACTA1, PSMA5, DNAJA3, SYNCRIP, TUBA1A, NONO, PNPT1, ATAD3A, SNRPD3, DCTN2, PHF6, SCO2, MCM6, RTN3, SDE2, ECHDC1, CCT6A, HNRNPA2B1, CREB3L1, CHCHD6, YME1L1, DARS2, GFM1, U2AF1, YBEY, ALAS1, NFS1, ACSF2, MTCH1, BGN, RPL23, BCKDK, GALK1, ATP5PO, MATR3, YWHAH, IPO5, PPP2R1A, CLIC1, PSMC3, PA2G4, FUBP3, SNAP29, GSPT1, BAG3, STIP1, MTIF3, PRDX5, RTRAF, COA7, RPS9, PTCD1, AMOT, RPL39, CAP1, MCAT, PARK7, UQCC1, XRCC6, ACADVL, MT-CO2, RBBP7, ZNF207, SUCLA2, PHB1, AHSA1, KGD4, LCP1, NDUFV1, BCS1L, SEPTIN2, LOC102724023, XRCC5, HCCS, UQCC6, MTHFD1L
Column: 41467_2022_32689_MOESM5_ESM.xlsx-Mitochondrial-T_Gene_Symbol
Caption: label-free quantification was employed to quantify the identified proteomes in each organelle (Supplementary Data **2**)  Supplementary Data 2

Paper: PMC9392063 (part 2 of 7)
